Paper: PMC10712077
Source: Rummagene, which extracts columns of genes from supplementary tables. Genes are given as human symbols even where the study used another organism, and not in the table's order.

Column: 12985_2023_Article_2259.nxml--Genes
Caption: total of 35 proteins were significantly differentially expressed according to the Fold Change > **2**  The top 10 down-regulated or up-regulated proteinsPBX1IFT74HPRT1RPL36H4C1IRF2BPLH3C1PSMA5STRN4TAB1HBA1TMEM9APOC3INO80BTIGD1DSG1TROAPS100A8ATP5MDFXR2
Genes (10): ISG15 IFITM3 IFIT2 IL6 ISG20 CCL5 GAPDH TAB1 OASL IFIT1

Column: 12985_2023_Article_2259.nxml--Gene_name
Genes (20): TMEM9 TROAP IFT74 RPL36 TIGD1 STRN4 INO80B S100A8 H3C1 HBA1 IRF2BPL HPRT1 H4C1 ATP5MK TAB1 FXR2 DSG1 APOC3 PBX1 PSMA5
